Gene lists read by software from the paper's tables and supplementary files (Rummagene). Names were converted to human gene symbols, whatever the organism studied; row order is not kept.

Genes (34): TCF4, MMP2, IL1R2, MMP7, GAPDH, MMP3, TCF3, ADAM10, ADAM17, MMP1, GSC, SNAI1, ZEB1, TIMP2, ETV4, ADAMTS1, MYC, TCEAL1, FOXC2, IFI27, ZEB2, TWIST1, CHEK1, KLF8, PLAUR, MCM7, TBP, TIMP1, VIM, MMP9, ADAM9, FZD4, SNAI2, WNT7A
Column: oncsis201220a.nxml--Primer_name
Caption: and reverse transcribed (iScript, Biorad, Hercules, CA, USA). The expression of genes listed in **Table 1**  Sequences of oligonucleotides used for quantitative RT–PCRETV4GAPDHTBPMMP1MMP2MMP3MMP7MMP9UPARUPATIMP1TIMP2ADAM9ADAM10ADAM17ADAMTS1P27p21MYCCHEK1MCM7VIME-cadherinN-cadherin11-cadherinSNAIL1SNAIL2TWIST1ZEB1ZEB2FOXC2GSCIL1R2SPINTKLF8TCF3TCF4ZO1WNT7AFZD4

Paper: PMC3412649
